Paper: PMC10025971 (part 2 of 16)
Source: Rummagene, which extracts columns of genes from supplementary tables. Genes are given as human symbols even where the study used another organism, and not in the table's order.

Column: mmc13.xlsx-DLBC-id
Caption: Table S12. Changes of mRNA in the high CPI group across TCGA 33 cancer types, related to Figure 5
Genes (1207): AASS ABCA5 ABCD2 ABCG2 ABHD18 ABI3BP ACER2 ACVR1C ACY1 ACY3 ADAM10 ADAM17 ADAM19 ADAM22 ADAMTS6 ADAMTSL3 ADAMTSL4 ADCY1 ADCY5 ADGRG2 ADGRG6 ADGRL2 ADM2 ADTRP AFAP1 AFF3 AGAP5 AGO4 AGR2 AHCYL2 AHNAK AHR AJM1 AKAP10 AKAP5 ALOX5AP ALPK2 ANKRD1 ANKRD12 ANKRD17 ANKRD34B ANKRD44 ANKRD50 ANKRD6 ANO3 ANO7 ANO8 AOC3 APOC1 APOC4 APOOL ARAP2 ARFGEF2 ARHGAP11B ARHGAP29 ARHGEF10 ARHGEF33 ARHGEF35 ARID3A ARID3B ARID5B ARL10 ARL13B ARL15 ARL5B ASAH2B ASCC3 ASH1L ASXL2 ATAD2B ATAD3C ATAD5 ATF2 ATP11A ATP12A ATP13A3 ATP2B4 ATP5F1D ATP5MF ATP7A ATP7B ATP8A2 ATP8B2 ATP9A ATXN1L AVIL AXIN2 AZGP1 B3GAT2 B3GNT2 B9D1 BAG4 BAMBI BARD1 BCOR BDP1 BEST4 BGLAP BHLHE40 BICC1 BIN1 BIRC6 BLTP1 BMI1 BMP2K BMP8A BMP8B BNC1 BNIP3 BOD1L1 BRCA2 BRD10 BRIP1 BRWD3 BTAF1 BTBD8 C1QL3 C2orf72 C4BPA C5orf58 CACNA1E CACNA2D1 CAMK2N2 CAMK4 CAP2 CAPN12 CARNMT1 CASP8AP2 CASS4 CBL CBR3 CBX6 CCDC126 CCDC144A CCDC146 CCDC163 CCDC186 CCDC191 CCDC39 CCDC7 CCL22 CCL24 CCN4 CCN5 CCN6 CCND2 CCNI CCNT1 CCNT2 CCR1 CCR3 CCR4 CCR8 CD1A CD200 CD226 CD274 CD300E CD300LG CD52 CD84 CDC14A CDC14B CDK8 CDKL1 CDKL5 CDKN2A CDKN2B CEACAM3 CELF2 CEMIP2 CEP135 CEP162 CEP170 CEP85L CEP97 CFAP57 CFAP68 CFAP70 CFAP91 CGAS CHADL CHCHD10 CHCHD6 CHD1 CHD6 CHD7 CHML CHRNA5 CHRNA6 CIB2 CIMAP2 CISH CITED1 CLASP1 CLCN5 CLDN16 CLMB CLMP CLOCK CLSPN CMTM1 CNGA4 CNKSR2 CNTF CNTN6 COL19A1 COL24A1 COL27A1 COL4A6 COMMD6 COXFA4L2 CPA4 CPA5 CPEB2 CPEB4 CPLANE1 CPNE5 CPNE8 CRABP1 CRAMP1 CREB3L2 CREBRF CRIM1 CRIP3 CRY1 CRYBA4 CRYBG2 CRYBG3 CSF1 CSMD2 CSNK2A3 CTAGE9 CTXN1 CXCR2 CYP1B1 CYP24A1 CYSLTR1 CYSLTR2 DAAM2 DACT1 DAPK1 DBH DCAF17 DCBLD1 DCHS2 DDI2 DDR2 DDT DDX21 DDX60 DDX60L DEGS2 DENND1B DENND4A DENND6B DERL3 DGKH DGKI DHX33 DLEC1 DMRTA2 DNAI3 DNAJB13 DNAJB4 DNLZ DNMBP DOC2B DOCK1 DOCK10 DOCK8 DOCK9 DOK6 DOP1A DOP1B DPP8 DPY19L3 DRP2 DSC3 DSG2 DUSP15 DUSP16 DUSP4 DUSP9 DYNC2H1 DZIP1 E2F7 EDA2R EDAR EDNRB EEA1 EEF1D EGFL8 EGFR EGR2 EIF3C EIF4EBP3 EIF5A2 ELK3 ELOB EME2 ENAM ENC1 ENPP2 ENTPD5 EP300 EPC1 EPCAM EPG5 EPHA3 EPHX2 ERAP2 ERCC6L ERCC6L2 ERICH3 ERN1 ESF1 ESPN ETFB ETV2 ETV3 EVC EVC2 EXOC6B EXOSC4 EYS F7 FAHD2B FAM114A1 FAM135A FAM13C FAM149A FAM161A FAM161B FAM168A FAM171B FAM174C FAM217B FAM227B FAS FAT1 FAT4 FBXO39 FCAR FGF2 FGF7 FGR FHDC1 FHL1 FIBCD1 FICD FILIP1 FIS1 FLNA FLRT2 FLT1 FNDC3A FNIP2 FOLH1 FOXB1 FOXF1 FOXP3 FRMD3 FRMD4B FRRS1 FSCN1 FSD1L FUOM FXYD2 FYB1 GABRR2 GADD45GIP1 GALNT10 GALNT14 GALNT3 GAMT GAPDHS GARIN1A GAS2L3 GATM GBP6 GCAT GCC2 GCHFR GCNT1 GCNT4 GCOM1 GEM GIPR GJA3 GK5 GLB1L3 GLIS3 GLP1R GLS GLUD2 GMCL1 GMDS GNA11 GNAZ GNRHR GOLIM4 GOLT1A GP5 GPATCH11 GPHRB GPR135 GPR142 GPR143 GPR15 GPR157 GPR173 GPR174 GPR176 GPR34 GPR63 GPR75 GPR88 GPRASP3 GPRIN3 GRIP2 GSTO1 GSTZ1 GTF2A1 GTF2H3 H1-2 H2BC12 H2BC5 H3C6 HACD2 HACE1 HAGHL HAMP HAS2 HAVCR1 HCAR1 HCAR3 HDAC9 HECTD4 HEG1 HELB HELZ HERC1 HERC3 HERC5 HIP1 HIPK1 HIPK2 HIPK3 HIVEP1 HIVEP3 HLA-DRB1 HOMER2 HOXA3 HOXA4 HOXA5 HOXC10 HOXC4 HOXC6 HOXC8 HOXD3 HRCT1 HRH2 HS3ST3B1 HSF5 HTR6 ICAM5 IFI27L2 IGDCC4 IGF2R IGFBP2 IGFBP5 IGFBP6 IGSF3 IGSF9B IKZF3 IKZF4 IL12RB2 IL13 IL17REL IL1B IL1R1 IL1R2 IL21 IL33 IL6R IL6ST IL7R IMPACT INAFM1 INTU IPMK IRF4 ISG20 ITGA4 ITGA9 ITGAX ITIH5 ITK JADE3 JAK2 JMY JSRP1 JUN KAT6B KBTBD4 KBTBD7 KCNAB1 KCND3 KCNE4 KCNJ2 KCNK13 KCNK17 KCNS1 KCNT2 KCTD20 KDM6A KDM7A KDR KIAA0825 KIAA1671 KIAA1958 KIDINS220 KIF14 KIF16B KIF1B KIF21A KIF27 KIF3A KIR3DL2 KIRREL1 KIRREL2 KIT KLF3 KLF7 KLF8 KLHL11 KLHL23 KLHL28 KLHL29 KLHL34 KLK3 KMT2C KMT2E KNL1 KSR1 KSR2 L3MBTL4 LAMA3 LAMC3 LAMTOR4 LATS1 LATS2 LBX2 LCA5 LCOR LCP2 LDHAL6A LDLRAD3 LENG9 LEPR LEPROT LHPP LHX2 LHX4 LIFR LIG4 LILRA1 LIMA1 LIMS1 LIPG LMBRD2 LMCD1 LMTK2 LOXHD1 LPAR1 LRIG3 LRRC40 LRRC4C LRRC66 LRRIQ3 LRRN2 LTN1 LY6H LYL1 LYPD1 LYRM4 LYST MACF1 MAGI1 MAML2 MAN1A1 MAN1A2 MAN2A1 MANEA MAP1LC3C MAP3K13 MAPK8 MAPK8IP2 MARVELD2 MBD5 MBNL3 MBOAT1 MCC MCRIP2 MCTP1 MDN1 MED12 MED13L MEIOC MEIS1 MERTK MESP1 MEX3B MEX3C MFHAS1 MFSD2B MGA MICOS13 MIGA1 MINDY2 MLLT10 MMP12 MMP24 MMP28 MMP7 MMS22L MOB3B MOB3C MORC3 MOSPD2 MPDZ MPHOSPH9 MPST MPZL3 MRPL21 MRPL23 MRPL52 MRPL54 MRPS17 MSMB MST1R MTAP MTFP1 MUSK MYB MYBPC2 MYH11 MYH15 MYLK MYO5B MYO9A MYSM1 MZT2B N4BP2 NAA38 NAIP NAP1L2 NAT16 NAV2 NBEAL1 NBEAL2 NBPF10 NBPF14 NBPF15 NCOA2 NCOR1 NDUFA11 NDUFA13 NDUFAF8 NDUFB11 NDUFB7 NECTIN3 NEK4 NEU3 NFAT5 NFATC2 NFIC NHLRC2 NHSL2 NIBAN1 NIPA1 NKTR NKX3-2 NLRP6 NME1-NME2 NOMO2 NOX4 NPAS1 NPHP3 NPY NR2C2 NR2F2 NR4A2 NR4A3 NR6A1 NRGN NRXN3 NUDT1 NUDT8 NUPR1 NYAP2 OAS3 OBSCN OGDHL OPN3 OR2A4 OSBPL8 OSMR OTUD3 P2RX7 P2RY10 PABPC3 PACSIN2 PAFAH1B2 PAH PALM2AKAP2 PAPPA PARD3B PARM1 PARVG PATJ PAX9 PCDHA13 PCDHAC1 PCDHAC2 PCDHGA12 PCDHGA9 PCDHGB7 PCNX2 PCP4L1 PDE10A PDE3A PDE5A PDE7B PDF PDGFD PDP2 PDPK1 PDPR PDZD8 PEAK1 PECR PEG10 PEG3 PER3 PEX5L PHACTR2 PHEX PHF2 PHF3 PHIP PIK3C2A PIK3R5 PIKFYVE PKP3 PLA2G4A PLAC9 PLAGL1 PLCH1 PLEKHA7 PLEKHH2 PLEKHM3 PLLP PLPPR4 PLSCR4 PLXNA4 PLXNC1 PMAIP1 PNMA2 POFUT4 POLK POMK POPDC1 PPAN-P2RY11 PPARGC1B PPM1L PPP1R1A PPP1R1B PPP4R2 PPTC7 PQBP1 PRCD PRDM13 PRDX5 PREX1 PREX2 PRG4 PRICKLE4 PRKAR2A PRKCA PRKG1 PROSER3 PRR11 PRUNE2 PSCA PSD3 PSMB10 PTCH1 PTGFR PTGS2 PTH2R PTPN13 PTPN14 PTPN22 PTPRCAP PTPRM PTRHD1 PTTG1 QPCT RAB19 RAB36 RAD54L2 RAG1 RALGAPA2 RAPGEF2 RAPGEF4 RAPGEF6 RAPH1 RASA1 RASA2 RASGEF1B RASGRP1 RASSF3 RBBP5 RBL1 RBL2 RBM12B RBM43 RBMS3 REL REST REV3L RFESD RFX3 RGL1 RGP1 RGPD3 RGPD4 RGPD5 RGPD6 RHOXF1 RIC1 RIF1 RIMS3 RNASEH2C RNF125 RNF168 RNF169 RNF180 RNF19A RNF207 RNF213 RNF217 RNF39 RNF43 ROBO1 ROCK1 ROCK2 ROMO1 ROR1 RORA RP2 RPL13 RPL18 RPL18A RPL21 RPL23 RPL23A RPL24 RPL27A RPL28 RPL34 RPL35 RPL36 RPL37A RPL39 RPLP2 RPS10 RPS11 RPS19 RPS19BP1 RPS21 RPS27A RPS29 RPS3 RPS5 RPS6KA5 RPS6KA6 RPS9 RRAGC RREB1 RSPO1 RSPRY1 RTKN2 RTN4RL1 RUNX1T1 S100A3 S1PR3 SACK1G SACS SALL4 SAMD4B SAMD9 SAMD9L SAMHD1 SASH1 SBNO1 SCML2 SCN3A SCYL2 SEC24D SECISBP2L SELENOH SEMA3D SENP7 SERINC5 SERPINB10 SETBP1 SFMBT2 SGPP2 SH2D5 SH3PXD2A SH3RF1 SHE SHISAL2A SHPRH SIGLEC5 SIGLEC6 SIRPB1 SIRPD SIRT1 SKI SKIC3 SLC12A6 SLC16A7 SLC22A3 SLC25A30 SLC25A40 SLC26A1 SLC2A14 SLC30A4 SLC30A6 SLC33A2 SLC37A3 SLC38A7 SLC44A5 SLC5A3 SLC8A1 SLC9A7 SLFN12L SLFN5 SLIRP SLIT2 SLITRK2 SLX4IP SMAD9 SMCHD1 SMG1 SNCB SNX16 SNX29 SOCS3 SP4 SPAG1 SPAG6 SPATA13 SPDEF SPEN SPN SPRY2 SSH1 ST14 ST6GALNAC5 STAC STAG1 STAP2 STRN STT3B STUM SUCNR1 SUSD5 SYCP2 SYNC SYNE2 SYNJ1 SYNJ2 SYT15 TAF1 TAF13 TAF1L TAF2 TAF4B TANC1 TAOK1 TAS2R14 TAS2R5 TBC1D32 TBX20 TCF12 TDRD6 TEAD1 TEK TEN1 TET3 TEX35 TGFBRAP1 THSD7A TIAM2 TIMM13 TIMM8B TLDC2 TLR7 TMC5 TMCC3 TMEM150C TMEM169 TMEM236 TMEM256 TMEM273 TMEM38A TMPPE TMTC1 TMTC2 TNC TNFAIP3 TNFRSF11B TNFRSF9 TNFSF14 TNFSF15 TNFSF4 TNIK TNIP3 TNNC1 TNPO3 TOM1L1 TOMM7 TOP1 TOR1AIP2 TP63 TPH1 TPRG1 TRAPPC2L TRAPPC6A TRAPPC8 TRIM52 TRIM56 TRIM61 TRIO TRPM8 TSC22D2 TSHZ1 TSHZ2 TSHZ3 TSPAN18 TSPAN5 TSSK3 TSSK4 TSTD2 TTBK2 TTC22 TTC39B TTF2 TTLL7 TTN TUT4 TXLNG TXNRD2 UBA52 UBN2 UBXN7 UFSP1 UGCG UHMK1 UPB1 UPK3BL1 UQCC2 UQCC3 USF3 USP12 USP18 USP49 USP51 UST UTRN VASH2 VCX3A VGF VPS13A VPS13B VPS13C VPS37D VWA7 WBP2NL WDFY3 WDR31 WDR44 WDR47 WDR87 WHRN WNK1 WNK3 WNT6 WNT9A WSB1 WWC2 WWTR1 XCR1 XKR4 XRN1 XYLT1 YAP1 YBEY YY2 ZBTB38 ZBTB39 ZBTB43 ZC3H12B ZC3H12D ZC3HAV1L ZCCHC2 ZDBF2 ZDHHC20 ZDHHC21 ZEB2 ZFHX4 ZFP28 ZFP36 ZFP92 ZFPM2 ZFX ZIC2 ZKSCAN8 ZNF107 ZNF154 ZNF208 ZNF217 ZNF223 ZNF229 ZNF236 ZNF239 ZNF257 ZNF28 ZNF281 ZNF284 ZNF285 ZNF292 ZNF334 ZNF347 ZNF354B ZNF354C ZNF366 ZNF37A ZNF382 ZNF391 ZNF41 ZNF418 ZNF420 ZNF426 ZNF430 ZNF432 ZNF461 ZNF462 ZNF470 ZNF471 ZNF486 ZNF492 ZNF512B ZNF514 ZNF518A ZNF518B ZNF528 ZNF551 ZNF567 ZNF573 ZNF585B ZNF593 ZNF611 ZNF615 ZNF619 ZNF641 ZNF649 ZNF667 ZNF678 ZNF689 ZNF699 ZNF703 ZNF704 ZNF710 ZNF714 ZNF717 ZNF718 ZNF774 ZNF776 ZNF793 ZNF813 ZNF827 ZNF829 ZNF835 ZNF841 ZNF879 ZNF93 ZNF98 ZNHIT1 ZNRD2 ZSCAN12 ZSCAN23

Column: mmc13.xlsx-ESCA-id
Caption: Table S12. Changes of mRNA in the high CPI group across TCGA 33 cancer types, related to Figure 5
Genes (1599): A1CF A2ML1 A4GNT ABCA10 ABCA4 ABCA8 ABCB1 ABCC2 ABCC3 ABCC5 ABCC6 ABCG5 ABCG8 ABTB3 ACAA2 ACAN ACE ACER2 ACHE ACKR3 ACP7 ACSL5 ACSM3 ACY3 ADAD2 ADAM23 ADAM28 ADAMTS20 ADAMTS9 ADAP1 ADARB2 ADD2 ADGRB1 ADGRF1 ADGRG6 ADGRG7 ADGRV1 ADH1B ADH4 ADH6 ADH7 ADHFE1 ADORA2B ADRA2A ADRB2 AFF2 AGMAT AGMO AGR2 AGR3 AGT AKR1B15 AKR1C1 AKR1C2 AKR1C4 AKR7A3 AKR7L ALDH3A1 ALDH3B1 ALDH3B2 ALDOB ALKAL1 ALOX12 ALOX12B ALOX15 ALOXE3 ALPG ALPI ALPP ALX1 AMBP AMN AMTN ANG ANKRD2 ANKRD34B ANKRD40CL ANKS4B ANO3 ANO5 ANO7 ANPEP ANXA10 ANXA13 ANXA3 ANXA8 ANXA8L1 ANXA9 AP3B2 APCDD1L APOA1 APOA4 APOB APOBEC1 APOH AQP2 AQP5 AQP7 AQP9 AREG ARFGEF3 ARHGAP12 ARHGAP26 ARHGAP42 ARHGAP44 ARHGAP6 ARHGEF19 ARHGEF38 ARHGEF4 ARK2C ARL14 ARL4D ARMC3 ARRB1 ARSI ARSL ARTN ARX ASL ASPHD1 ASRGL1 ATOH1 ATP10B ATP11A ATP12A ATP2A3 ATP6V1B1 ATP7B ATP8A1 ATP8A2 ATP8B3 AUTS2 AZGP1 B3GALT5 B3GNT3 B3GNT4 B3GNT6 B3GNT7 B4GALNT1 B4GALNT4 BAALC BAAT BAIAP2L2 BANK1 BASP1 BATF2 BCAS1 BCHE BCL11A BCL2L14 BCL2L15 BCO1 BEND6 BEND7 BEX2 BEX3 BHLHA15 BICD2 BIRC3 BLK BMP2 BMP3 BMP5 BMP7 BNC1 BNIP3 BNIP5 BNIPL BPIFB1 BRSK2 BTBD16 BTNL3 BTNL8 C11orf86 C11orf87 C12orf56 C19orf33 C1GALT1 C1orf116 C1orf210 C2 C21orf91 C2CD4A C2CD4B C2orf72 C3orf52 C4BPA C4BPB C9orf152 CA1 CA11 CA12 CA13 CA3 CA4 CA8 CABLES1 CABP4 CACFD1 CACNA1B CACNA1D CACNA2D3 CACNG4 CADPS CADPS2 CALHM3 CALML3 CALML4 CALML5 CAMK2B CAMK2N1 CAPN5 CAPN6 CAPN8 CAPN9 CAPNS2 CASKIN1 CASP10 CASP14 CASP5 CATSPERB CBR1 CBR3 CBS CBX2 CCDC169 CCDC177 CCDC185 CCDC190 CCDC198 CCDC68 CCDC8 CCK CCL15 CCL20 CCL21 CCL26 CCL28 CCN6 CCNA1 CCNI2 CCRL2 CCSER1 CD109 CD1A CD207 CD24 CD40LG CD55 CD9 CDC42EP5 CDH17 CDH26 CDH3 CDH4 CDH8 CDHR1 CDHR2 CDHR5 CDKN2A CDKN2B CDX1 CDX2 CEACAM1 CEACAM18 CEACAM20 CEACAM5 CEACAM6 CEACAM7 CECR2 CEL CELF3 CELSR2 CELSR3 CEMIP2 CENPV CEP19 CERS3 CERS4 CFAP210 CFAP221 CFAP251 CFAP44 CFAP65 CFAP91 CFB CFI CFTR CGB7 CGN CHAC1 CHDH CHGA CHN2 CHODL CHP2 CHRNB4 CHST13 CHST4 CHST5 CIDEC CILP CIMIP2C CLCA1 CLCA2 CLCN4 CLDN1 CLDN16 CLDN18 CLDN2 CLDN23 CLDN3 CLDN4 CLDN7 CLDN8 CLDN9 CLEC2B CLIC5 CLIC6 CLIP4 CLMB CLMN CLRN3 CLXN CMKLR2 CNGB1 CNTLN CNTN1 CNTN4 CNTN5 CNTNAP3 COBL COL10A1 COL11A1 COL2A1 COL4A5 COL4A6 COL7A1 COL8A2 COL9A1 COPZ2 CORO6 COXFA4L2 COXFA4L3 CPA4 CPM CR1 CRACD CRACR2B CREB3L1 CREB3L3 CRIPTO CRISP3 CRLF1 CRYM CSRP2 CSTA CT83 CTSE CTSS CXCL1 CXCL14 CXCL2 CXCL3 CXCL6 CXCR1 CXXC4 CYP24A1 CYP26A1 CYP2B6 CYP2C18 CYP2C19 CYP2C9 CYP2J2 CYP2W1 CYP3A4 CYP3A5 CYP4F12 CYP4F2 CYSTM1 DACH1 DAPK1 DAPL1 DCDC2 DDAH1 DDC DDN DEFA6 DEGS2 DENND5B DEPTOR DGAT2 DHRS9 DIRAS2 DISP2 DLK2 DLL4 DLX1 DLX2 DLX3 DLX5 DLX6 DMBT1 DMP1 DMRT2 DMRT3 DMRTA2 DNAH17 DNAH5 DNAH6 DNAH7 DNAJC12 DNAJC22 DNAJC6 DNALI1 DOCK5 DPEP1 DPF1 DPP4 DPYSL4 DRC11 DRD1 DSC1 DSC3 DSG1 DSG3 DSPP DTX4 DUOX2 DUOXA2 DUSP4 DUSP9 DYNLT2B DZIP1 E2F5 EDARADD EDN2 EDN3 EDNRB EEF1A2 EEPD1 EFNA2 EFNB2 EFNB3 EFS EGF EGR4 ELAPOR1 ELF3 ELOVL4 EMILIN3 EN1 EN2 ENC1 ENKUR ENPP1 ENPP4 ENTPD8 ENTREP1 EPCAM EPHA10 EPHB2 EPHB6 EPHX1 EPHX4 EPS8 EPS8L1 EPS8L3 EPYC ERBB3 ERC2 EREG ERN2 ESM1 ETNK2 EVC2 EVPLL EVX1 EXOC3L4 F10 F11 F2RL3 F5 FA2H FABP1 FABP2 FABP4 FABP5 FADS2 FAM149A FAM153A FAM171A1 FAM174B FAM177B FAM178B FAM181B FAM184B FAM221A FAM3B FAM3D FAM47E FAM81A FAR2 FAT2 FAXC FBP1 FBXO17 FBXO27 FCAMR FCGBP FCGR3B FCRL5 FER1L6 FETUB FFAR4 FGA FGB FGD1 FGF11 FGFBP1 FGFR4 FGL1 FHL5 FJX1 FLG FLRT2 FLRT3 FMN1 FMO5 FOLR1 FOXA1 FOXA2 FOXA3 FOXD3 FOXE1 FOXJ1 FOXL2 FOXL2NB FOXN1 FOXP2 FOXQ1 FPR2 FRAS1 FRMD3 FRMD5 FRMD6 FSCN1 FST FSTL4 FUT3 FUT4 FUT6 FUT9 FZD10 FZD5 FZD6 FZD9 GABRA2 GABRA3 GABRA5 GABRB3 GABRE GABRQ GAL3ST1 GAL3ST4 GALC GALM GALNT13 GALNT14 GALNT4 GALNT5 GAMT GAP43 GAS1 GAS2 GATA4 GATA6 GBA3 GBP6 GBX2 GC GCKR GCNT1 GCNT3 GCOM1 GDA GDF15 GDF6 GDPD1 GGT1 GHR GIPC2 GJA1 GJA3 GJB1 GJB5 GJB6 GJB7 GK GKN1 GKN2 GLB1L3 GLI2 GLI3 GLOD5 GLTPD2 GLYCTK GMDS GNA14 GOLM1 GOLT1A GP2 GPA33 GPC1 GPD1 GPNMB GPR149 GPR15LG GPR160 GPR27 GPR35 GPR39 GPR50 GPR87 GPRC5A GPRIN2 GPRIN3 GPT GPX2 GRAMD1B GRB14 GRHL3 GRIN2D GRIN3B GRK5 GRM4 GRP GSDMB GSDMC GSDME GSTM2 GUCA2A GUCA2B GUCY2C GUCY2D GYG2 HABP2 HAND2 HAP1 HAS3 HAVCR1 HBB HCAR1 HCAR2 HCAR3 HDAC9 HDGFL3 HEPACAM2 HEPH HES2 HGD HGF HHLA2 HID1 HKDC1 HMGCS2 HNF1A HNF1B HNF4A HNF4G HNMT HOATZ HOMER3 HOXA11 HOXA13 HOXA7 HOXB13 HOXB5 HOXB6 HOXB8 HOXB9 HOXC13 HOXD10 HOXD11 HOXD13 HPGD HPN HS3ST1 HS3ST3A1 HS3ST6 HS6ST2 HSD17B1 HSD17B11 HSD17B2 HSH2D HSPB1 HSPB3 HTR1D HTR3A HTR7 HYDIN ICA1 ICAM5 IFI16 IFNE IGFBP1 IGFBP6 IGFL1 IGFL2 IGFL3 IGSF11 IGSF9B IHH IL13RA2 IL17A IL17C IL17RB IL17REL IL18R1 IL1B IL20RB IL22RA1 IL27RA IL31RA IL33R INHA INKA1 INPP4B INSC INSM1 INSR INSYN1 IQGAP2 IRAK2 IRF8 IRS4 IRX1 IRX2 IRX3 IRX4 IRX6 ISL1 ISM2 ISX ITGA8 ITIH2 ITLN1 IYD JAKMIP3 JCHAIN JSRP1 KALRN KBTBD11 KBTBD12 KCNA3 KCNE3 KCNG1 KCNH8 KCNJ15 KCNJ3 KCNK3 KCNK5 KCNN4 KCNQ1 KCNQ5 KCNS1 KCNS3 KCTD14 KCTD15 KHDC1L KIF12 KIF13B KIF21B KISS1 KLC3 KLHDC7A KLHL13 KLHL30 KLK9 KLRG2 KPNA7 KRABD3 KREMEN1 KREMEN2 KRT1 KRT14 KRT15 KRT16 KRT17 KRT18 KRT19 KRT20 KRT3 KRT31 KRT32 KRT34 KRT5 KRT6A KRT6B KRT6C KRT7 KRT74 KRT75 KRT8 KRT9 KRTAP5-1 KRTAP5-5 LAMA1 LCE3D LCN2 LDOC1 LEFTY1 LGALS2 LGALS4 LGALS7 LGI3 LGR6 LHFPL1 LHFPL3 LHX2 LIF LIPC LIPF LIPG LIPH LLGL2 LMO1 LMO7 LMTK1 LMX1B LONRF3 LPAR3 LPIN2 LRFN1 LRG1 LRP12 LRP1B LRRC17 LRRC2 LRRC31 LRRC36 LRRC66 LRRC75A LRRIQ4 LRRN4 LTB4R LTB4R2 LTK LY6D LY6G6C LY6K LY75 LYPD3 LYPD6 LYZ M1AP MAB21L4 MACC1 MACF1 MACROD2 MACROH2A2 MAF MAFB MAGEA4 MAGED4 MAGED4B MAGEE1 MAN1A1 MAP3K13 MAPK10 MAPT MARCKSL1 MARK1 MCC MDGA1 ME3 MECOM MED12L MEGF6 MEP1A MFAP5 MGAM MGAT3 MGAT4A MGLL MIA MIA2 MICAL2 MISP MKRN3 MLF1 MLPH MLXIPL MMP11 MMP13 MMP17 MMP3 MNX1 MOGAT2 MOGAT3 MPP4 MPPED1 MRGPRX3 MS4A8 MSLN MST1R MT1X MTAP MTMR11 MTNR1A MTSS1 MTTP MUC1 MUC12 MUC13 MUC17 MUC2 MUC20 MUC4 MUC5B MUC6 MUCL1 MUCL3 MYEOV MYH14 MYH15 MYO15B MYO1A MYO3A MYO5B MYO5C MYO7B MYOCD MYOM1 MYOM3 MYRF MYRIP NALF1 NALF2 NAP1L2 NAT1 NAT2 NCMAP NCR3LG1 NDNF NDP NDRG4 NECAB2 NECTIN1 NECTIN3 NEFL NEFM NEK10 NEK5 NELL2 NETO1 NETO2 NEUROD1 NEUROG3 NFATC2 NGB NGFR NHERF4 NIPAL4 NKAIN1 NKX1-2 NKX2-5 NKX2-8 NKX3-2 NLRP2 NMUR2 NOL4L NOS1 NOS2 NOSTRIN NOX1 NPC1L1 NPL NPR3 NPTX1 NPTXR NPW NPY1R NR0B2 NR1H4 NR1I2 NR2E1 NR3C2 NR5A2 NSG1 NT5E NT5M NTF4 NTN4 NTRK2 NUDT10 NUDT11 NUDT7 NUGGC NWD2 NXN NXPH4 OBSL1 OCLN ODAM OGDHL OIT3 OLFM1 OLFM4 OMP ONECUT2 ONECUT3 OR51E2 ORM1 ORM2 OSBPL6 OSBPL7 OTC OTOP2 OTOP3 OTULINL OXGR1 P2RY1 PADI3 PAK5 PALM3 PANX2 PAQR8 PARD6B PARD6G PARP15 PAX3 PAX4 PAX7 PBLD PCARE PCBP3 PCDH1 PCDH19 PCDHA12 PCDHAC1 PCDHAC2 PCDHGA10 PCK1 PCP4L1 PCSK5 PCYT1B PDE11A PDE4C PDIA2 PDK4 PDX1 PDZK1 PDZK1IP1 PERP PF4 PGBD5 PGC PGCKA1 PGLYRP3 PGLYRP4 PGPEP1 PHACTR3 PHETA1 PHF21B PHGR1 PHLDA3 PI3 PIEZO2 PIGR PIK3AP1 PIP5K1B PITX2 PIWIL1 PIWIL4 PKD1L1 PKDCC PKHD1 PKHD1L1 PKP1 PKP2 PLA1A PLA2G10 PLA2G2A PLA2G3 PLAAT3 PLAC8 PLCB4 PLCE1 PLCH1 PLCH2 PLCL2 PLCXD2 PLEKHA6 PLEKHA7 PLEKHB1 PLEKHG4B PLEKHS1 PLIN2 PLPP4 PLS1 PNCK PNLDC1 PNLIPRP2 PNMA2 PNMA8A POF1B POMC POPDC3 POU2AF2 POU3F1 POU4F1 POU6F2 PPARG PPBP PPFIA4 PPM1H PPP1R14C PPP1R14D PPP1R16B PPP1R1B PPP1R36 PPP1R9A PPP2R2B PPP2R2C PRAME PRAP1 PRDM13 PRDM16 PREX2 PRICKLE1 PRIMA1 PRKCG PRLR PROC PRODH PROK2 PROM1 PROX1 PRPH PRR15 PRR15L PRRG1 PRRT4 PRSS1 PRSS12 PRSS22 PRSS3 PRSS33 PRSS8 PSAPL1 PSCA PTGDR2 PTGER2 PTH2R PTHLH PTN PTPN13 PTPN20 PTPRB PTPRH PTPRJ PTPRN2 PTPRR PTPRS PTPRZ1 QPRT QRFPR R3HDML RAB11FIP1 RAB17 RAB19 RAB20 RAB37 RAB38 RAB3C RAD51AP2 RADIL RAET1G RALGAPA2 RANBP17 RARRES1 RASEF RASL11B RASSF6 RBM11 RBM47 RBP1 RBP4 RDH16 RDH5 REG1A REG1B REG3A REG4 REPS2 RETREG1 RFLNA RFX6 RGL3 RGMA RGN RGS20 RGS5 RHBDL3 RHOF RHOU RHOV RHPN2 RIC3 RIMBP3 RIMKLA RIMS2 RNASE10 RNASE4 RND1 RND2 RNF128 RNF157 RNF183 RNF186 RNF217 RNLS RORC RPH3AL RPL39L RPL3L RPRM RSPH1 RTL8B RTN4RL1 RYR1 S100A2 S100A8 S100P S1PR5 SAA2 SAA4 SACK1C SACK1E SAMD13 SAMD5 SBSN SCAND3 SCARA3 SCGN SCIN SCUBE1 SDCBP2 SDK1 SDR9C7 SEL1L3 SELENBP1 SEMA3B SEMA4A SEMA4G SEMG1 SERPINA1 SERPINA10 SERPINA3 SERPINA4 SERPINA5 SERPINA6 SERPINB13 SERPINB7 SERPIND1 SERPINE2 SERTAD4 SESN3 SFN SFRP1 SFRP2 SFRP4 SFTA2 SFTPA2 SGK2 SGSM1 SH3BGRL2 SH3GL3 SH3KBP1 SH3RF1 SHD SHH SHISA2 SHISA7 SHOC1 SHROOM3 SI SIDT1 SIM2 SIX1 SIX2 SKAP1 SLAIN1 SLC10A5 SLC12A2 SLC13A2 SLC15A1 SLC16A11 SLC16A4 SLC17A4 SLC17A9 SLC18A1 SLC18A2 SLC19A3 SLC1A1 SLC1A6 SLC1A7 SLC26A3 SLC26A8 SLC26A9 SLC27A2 SLC28A2 SLC30A10 SLC30A3 SLC34A2 SLC35D3 SLC35F3 SLC37A1 SLC38A11 SLC39A14 SLC39A2 SLC39A5 SLC3A1 SLC40A1 SLC41A2 SLC43A1 SLC44A3 SLC44A4 SLC45A3 SLC46A3 SLC47A1 SLC47A2 SLC4A3 SLC4A4 SLC51B SLC52A1 SLC52A3 SLC5A1 SLC5A5 SLC5A9 SLC60A1 SLC6A11 SLC6A12 SLC6A14 SLC6A15 SLC6A19 SLC6A2 SLC6A20 SLC6A7 SLC7A7 SLC7A8 SLC7A9 SLC9A2 SLC9A3 SLCO1A2 SLCO2A1 SLCO4C1 SMAD6 SMIM24 SMO SMPD3 SMPDL3B SNAI2 SNCB SNORC SNX31 SORBS2 SOST SOSTDC1 SOWAHA SOX10 SOX15 SOX7 SOX9 SP5 SPACA4 SPATA13 SPATA6L SPDEF SPIB SPINK1 SPINK4 SPNS2 SPNS3 SPOCK1 SPOCK3 SPP1 SPRR1A SPRR1B SPRR2A SPRR2G SPSB4 SRMS SRRM3 SST SSTR1 SSUH2 SSX4 ST18 ST6GAL1 ST6GAL2 ST6GALNAC1 ST6GALNAC2 ST6GALNAC3 STAR STEAP4 STK31 STOX2 STS STXBP6 SUGCT SULT1B1 SULT1C2 SUSD4 SVIP SYT13 SYT14 SYT3 SYTL1 SYTL2 SYTL5 TAAR1 TBX1 TC2N TCF15 TCHH TCIM TCN1 TENM2 TENM4 TENT5C TESC TFAP2C TFF1 TFF2 TFF3 TFPI TGFBR2 TGM1 TGM2 TGM4 THBD THBS4 THRB TINAG TINCR TJP3 TLCD4 TLDC2 TLX1 TM4SF19 TM4SF20 TM4SF4 TM4SF5 TM6SF2 TMC5 TMC7 TMCC2 TMEM125 TMEM139 TMEM144 TMEM150B TMEM163 TMEM171 TMEM176A TMEM200B TMEM229A TMEM40 TMEM45B TMEM63A TMEM63C TMEM74B TMEM82 TMEM92 TMPRSS11D TMPRSS11F TMPRSS13 TMPRSS2 TMPRSS3 TMPRSS5 TMT1B TNC TNFRSF10C TNFRSF11A TNFRSF11B TNFRSF18 TNFRSF1B TNFRSF6B TNFSF15 TNIK TNNC1 TNNT1 TNNT3 TNS4 TOR4A TOX TOX3 TP53AIP1 TP53TG3B TP63 TP73 TPD52L1 TPH1 TPK1 TPRG1 TRABD2A TREML2 TRHDE TRIM10 TRIM15 TRIM29 TRIM31 TRIM36 TRIM40 TRIM54 TRIM7 TRNP1 TRPA1 TRPV4 TSBP1 TSKS TSPAN1 TSPAN10 TSPAN12 TSPAN15 TSPAN8 TTC39A TTLL2 TTLL6 TTR TUB TUSC3 UBD UBXN10 UCHL1 UGT1A1 UGT2A3 UGT2B15 UGT2B7 UGT8 UNC13D UNC5C UNC5CL UNC93A USH1C USH1G UTS2 VANGL2 VAT1L VAX1 VAX2 VEPH1 VIL1 VILL VNN1 VNN2 VSIG1 VSIG2 VSNL1 VTN VWA2 VWA3B VWA5B1 VWA7 WFDC2 WFDC5 WNK4 WNT10B WNT3A WNT6 WNT7A WNT7B WNT9A WSCD2 WT1 XG XK XKR5 XKR9 XPNPEP2 ZAN ZBP1 ZC3H12B ZC3H12D ZC4H2 ZG16B ZIC1 ZIC2 ZIC5 ZNF114 ZNF239 ZNF385A ZNF608 ZNF620 ZNF69 ZNF750 ZNF91 ZYG11A

Column: mmc13.xlsx-GBM-id
Caption: Table S12. Changes of mRNA in the high CPI group across TCGA 33 cancer types, related to Figure 5
Genes (703): ABCA7 ABCC1 ACKR1 ACSS3 ACTA1 ACTC1 ACVR1C ACY3 ACYP2 ADAMTS13 ADAMTS15 ADAMTS16 ADAMTS17 ADAMTSL1 ADCY5 ADGRG2 ADM2 ADRA2A ADRA2C AFF2 AGAP2 AGMO AGR3 AHRR ALDH1L1 ALPK2 AMER3 AMH ANGPTL1 ANK1 ANKS1B ANO4 ANO5 AOC2 APOBEC3G AQP5 ARFGEF3 ARHGAP28 ARHGAP36 ARHGEF16 ARHGEF28 ARK2C ARSI ART3 ARTN ASIC3 ATP10B ATP2A1 ATP2B3 ATP6V0A4 ATP8A2 B4GALNT1 BBOX1 BCAS1 BCL11B BCOR BEAN1 BEND4 BHLHE22 BICDL1 BNC2 BRWD3 BTC C11orf87 C2orf80 C6orf15 CA10 CACNA1A CACNA1C CACNA1E CACNA1H CACNA1I CACNA2D1 CACNA2D2 CACNG2 CACNG5 CACNG6 CADM3 CADPS CALB2 CAMKV CAPN6 CARD16 CARMIL2 CARNS1 CASTOR2 CAVIN4 CBFA2T3 CBX2 CCDC171 CCDC177 CCDC88C CCL2 CCNB3 CD22 CD24 CD58 CDC42BPG CDH22 CDH3 CDH7 CDH8 CDK4 CDKL5 CDKN2A CDKN2B CDON CEL CELF4 CELF5 CELSR3 CENPF CEP170B CFAP144 CFAP52 CHD5 CHGB CHI3L1 CHI3L2 CHML CHODL CHRNA3 CHST8 CILP2 CIMIP5 CLDN9 CLEC5A CLEC9A CLGN CLMP CLSPN CLSTN2 CMKLR2 CNIH3 CNKSR1 CNNM1 CNTNAP2 COL11A1 COL11A2 COL14A1 COL19A1 COL21A1 COL23A1 COL24A1 COL4A4 COL7A1 COL9A1 COMMD10 COMP COPZ2 COXFA4 CPAMD8 CPNE4 CROCC CRTAC1 CSDC2 CSMD2 CSMD3 CST3 CTSV CXCL10 CXCL11 CXCL8 CYP24A1 CYP26B1 CYP27B1 DACH2 DACT2 DAO DAZ1 DBI DBX2 DCC DCX DGAT2 DGKH DLGAP3 DLL1 DLX2 DLX5 DLX6 DMBT1 DMRT2 DMRTA1 DMRTA2 DNM3 DOCK5 DOK6 DPEP1 DRC2 DRD2 DSCAML1 DUSP9 DYNLT5 E2F2 EBF3 ECEL1 EDA2R EDIL3 EEF1AKMT1 EEF1AKMT3 EFHC2 EGFR ELAVL2 ELFN2 EPB41 EPHA10 EPHA7 ETV4 EYA1 EYA4 FA2H FABP7 FAM162B FAM167A FAM181A FAT2 FBLN1 FBXO39 FCER1A FGF1 FGF12 FGF5 FGF9 FGFR4 FHIP1A FLNC FLRT2 FOCAD FOLR1 FOXA2 FOXD4L6 FOXE3 FOXN4 FOXP2 FRAS1 FSIP1 FST FUT9 GABRA3 GABRQ GAL3ST1 GALNT13 GATM GDF6 GFRA1 GIPR GJB3 GJB6 GLI3 GLIS1 GLRA3 GNAI1 GNG11 GPC6 GPR179 GPR63 GPR68 GPRIN2 GRHL1 GRID2 GRIK1 GRIN2B GRIP1 GRM1 GRM2 GRM5 GSE1 HAND2 HCN4 HECW1 HHIP HMX1 HNF4G HOPX HOXB3 HOXB4 HOXB7 HOXD3 HPD HPR HRH2 HRH3 HS6ST3 HUNK IDO1 IGF2BP1 IGF2R IGFALS IGFBP3 IGFBPL1 IGSF1 IGSF9 IL1RAPL1 IL20RA INHBC INHBE INMT INSC INSM2 INSYN2A IQSEC3 IRS1 IRX1 IRX2 ISLR2 ISM2 ITGA9 ITGAE JAKMIP1 JPH3 KANK4 KBTBD12 KCNA3 KCNC3 KCNE5 KCNF1 KCNH1 KCNH7 KCNH8 KCNIP1 KCNJ12 KCNJ16 KCNK12 KCNK2 KCNQ5 KCNT1 KCTD16 KCTD19 KDM6B KIAA0408 KIF1A KIF21B KIF26A KIF26B KIRREL2 KLF8 KLHDC8A KLHDC9 KLHL31 KLHL34 KLHL35 KLHL9 KREMEN2 KRT5 KRT7 KSR2 KY L1CAM LAMA3 LANCL2 LARGE2 LCNL1 LCOR LGALS3 LGR5 LGR6 LHX1 LHX5 LHX9 LIMS3 LIN28B LMO1 LMTK2 LRRC15 LRRC43 LRRC66 LRRC7 LRRN4CL LRRTM1 LYPD1 MAB21L1 MAB21L2 MAEL MAP3K9 MAST1 MB MDGA2 MDH1B MED31 MEGF6 MEOX2 MET MEX3B MFAP5 MGARP MKI67 MLLT3 MME MN1 MNX1 MREG MT1M MT3 MTAP MTCL1 MTCL2 MUC12 MUC6 MXRA7 MYB MYBPC1 MYH11 MYH14 MYH7B MYL3 MYO5B MYOM1 MYORG MYRF MYT1L NALF2 NAT16 NCMAP NDP NDST3 NECTIN1 NEGR1 NELL1 NETO1 NEUROD4 NEXMIF NGB NHLH1 NHLH2 NIPSNAP2 NKAIN1 NKAIN4 NKX2-1 NKX2-5 NMB NME5 NMNAT2 NMU NOS1 NPAS4 NPC1L1 NPIPB3 NPR3 NPSR1 NPY1R NR0B1 NRG1 NRG3 NRXN3 NXPH2 NYAP2 OBSCN OLFM3 ONECUT2 OR4N2 OS9 OSR1 OTOF PAK3 PAK5 PAPPA2 PAX1 PAX3 PAX5 PCDH11X PCDH20 PCDHA2 PCDHA3 PCDHA9 PCDHAC1 PCDHB8 PCDHGA1 PCDHGA10 PCDHGA2 PCDHGA3 PCDHGA4 PCDHGA5 PCDHGA7 PCDHGB3 PCDHGB4 PCDHGB5 PCDHGB6 PCLO PCSK6 PDE11A PEG10 PEX5L PGAP4 PHACTR1 PI16 PI3 PIPOX PKD1 PKIB PKP1 PLA2G2A PLA2G5 PLAAT4 PLAC8 PLCB4 PLCH2 PLCXD3 PLEKHG4B PLIN4 PLPPR1 PLPPR3 PNMA3 PNMA5 POPDC1 POPDC3 POU4F1 POU4F2 PPAN-P2RY11 PPFIA2 PPP1R1C PPP1R42 PRDM16 PRDM8 PRKG2 PRLR PROM2 PRRC2B PRSS12 PRSS35 PTGER3 PTK6 PTX3 RAB11FIP4 RAB3B RAD54L2 RALGAPA2 RAMP1 RASSF10 RASSF9 RBP3 REC8 RELN REPS2 RGS6 RIMS1 RIMS2 RIPK4 RIT2 RLBP1 RNF150 RNF43 ROR2 RPH3A RPL22L1 RPRM RPS6KA6 RRM2 RTBDN RTL1 RTP1 RUNX1T1 RYR1 S100A10 S100A13 S100A16 S100B SAA1 SAA2 SBSPON SCN5A SCRT2 SCUBE3 SDK1 SEC61G SEMA3A SEMA3C SEMA3D SEMA3E SERINC5 SERTAD4 SFN SFRP1 SFRP2 SFRP5 SGCD SHANK2 SHISA2 SHISA7 SIGLEC1 SIK1 SLAMF9 SLC16A4 SLC16A7 SLC17A6 SLC18A3 SLC22A3 SLC24A2 SLC26A7 SLC44A5 SLC4A11 SLC4A4 SLC6A15 SLC7A14 SLC7A3 SLC8A2 SLC8A3 SLC9A5 SLCO5A1 SLIT2 SLIT3 SLITRK1 SLITRK5 SLPI SMIM3 SOCS2 SOX10 SOX15 SOX4 SPDYE5 SPDYE6 SPHKAP SPINK8 SPOCK1 SPTB SPTBN2 SRRM2 SRRM3 SSC5D ST18 ST8SIA2 ST8SIA3 STC2 STK33 STXBP5L STXBP6 SULF1 SUSD5 SVEP1 SYCE3 SYNE3 SYT13 SYT7 SYT9 TAC1 TAC3 TACR1 TAFA3 TAS1R3 TEKT1 TENM2 TFAP2B TIMP4 TINCR TKTL2 TMEFF2 TMEM179 TMEM229A TMEM278 TMEM63C TMEM71 TMIE TMT1B TNFAIP6 TNFRSF11B TNFSF12-TNFSF13 TNNT1 TNR TOX3 TP73 TPPP TRH TRIM67 TRPC5 TRPM3 TSHR TSSK3 TSTD1 TULP4 TUSC1 UBAP2 UGT8 UNC5A UNC5D USP49 USP51 VAMP5 VAT1L VIPR2 VSTM2B VTCN1 VWC2 WFIKKN1 WNK1 WNK2 WNT16 WNT2 WNT7B XKR4 XKR7 YJEFN3 ZC3H12B ZDHHC11 ZMYND12 ZNF367 ZNF462 ZNF469 ZNF488 ZNF536 ZNF541 ZNF560 ZNF695 ZNF804A

Column: mmc13.xlsx-HNSC-id
Caption: Table S12. Changes of mRNA in the high CPI group across TCGA 33 cancer types, related to Figure 5
Genes (182): A2ML1 ABCA13 ADAMTS12 ADARB2 ADH7 AR ASXL2 ATP10B ATP12A ATP6V1B1 BCAS1 BMP3 C3orf70 CACNA1D CACNA2D1 CASTOR2 CBLN2 CCKAR CCNT1 CCR4 CCR8 CDKL5 CDKN2A CDKN2B CDX2 CEACAM5 CEACAM6 CELSR3 COL19A1 COL22A1 COL28A1 COL4A4 COL6A6 CP CPEB1 CSAG1 CSAG2 CSAG3 CTAG1B CTTNBP2 CYP2C18 DDI2 DDX3Y EHF EPHX3 ERN1 FBXO16 FDCSP FMO2 FOXP2 GABRP GAL GALNT5 GAS2L3 GJB7 GPR158 GRIN2A HACD2 HIPK3 HOXA11 HS3ST4 IGFBP6 IGSF10 IKZF3 IL17REL IL6ST INA IPMK ITGA8 KBTBD12 KCNA3 KCNS1 KDM5D KIT KLHL11 KLK8 KRT13 KRT19 LCOR LMX1B LRRN1 MACF1 MAGEA11 MAGEA3 MAGEA6 MAGEA9B MAGEB2 MAJIN MAP7D2 MBNL3 MEGF10 MEI1 MGAT5 MLXIPL MS4A1 MT2A MTAP MUC15 MUC4 MYBPC1 MYO3A N4BP2 NCOA2 NEFH NEXMIF NFATC2 NHSL2 NKX2-5 NLGN4Y NTRK2 ONECUT2 P2RY1 PALM2AKAP2 PARD3B PAX1 PAX5 PCDH19 PDE3A PER3 PIK3CG PITX2 PLXNC1 POMK POU4F1 PREX2 PRLR PROX1 PRSS12 RALGAPA2 RANBP17 RAPGEF6 REL REST RNF150 RNF212 ROBO2 RORB SAA1 SCNN1B SERINC5 SERPINB11 SHCBP1L SLC26A9 SLC28A3 SMC1B SOX30 SPAG17 SPATA13 SPRR3 STAG3 STATH STOX2 SYCP2 SYNPO2 TAF7L TAOK1 TCP11 TLX3 TMPRSS11A TMPRSS11B TMPRSS11F TMPRSS2 TMSB4Y TSHZ2 UHMK1 UPK1B USP9Y UTY WDR72 WNK3 XYLT1 ZDHHC20 ZFR2 ZFY ZKSCAN8 ZNF354C ZNF366 ZNF541 ZNF667 ZNF827 ZNHIT2 ZYG11A

Column: mmc13.xlsx-KICH-id
Caption: Table S12. Changes of mRNA in the high CPI group across TCGA 33 cancer types, related to Figure 5
Genes (576): ABCA10 ABCC3 ABCG4 ACAN ACOT11 ACOT6 ACSL5 ACSL6 ACTBL2 ADAM12 ADAM19 ADAM23 ADAMDEC1 ADAMTS12 ADAMTS13 ADAMTS18 ADAMTS2 ADGB ADGRG1 ADGRG6 ADHFE1 ADORA1 ADTRP AFAP1 AFF3 AGRP AKR7A3 AKR7L ALDH1A3 ALDH1L1 ALDH1L2 ALOX5 ALPK2 AMER3 AMIGO2 AMN AMTN AMY2A AMZ1 ANK1 ANKRD1 ANKRD22 ANKRD24 ANKRD34B AP1M2 APOBEC3D ARHGAP11B ARHGEF16 ARL4C ARTN ARX ASB11 ATP1B1 ATP2C2 ATP8A2 BAIAP3 BCAS1 BCL2L14 BEX2 BEX4 BEX5 BFSP2 BLK BMAL2 BMP3 BNIP5 BRCA2 BRIP1 BSPRY C10orf90 C16orf54 C1orf210 C2orf72 C4A C4orf51 C8G C9orf152 CA2 CACNA2D4 CACNB4 CADM3 CAMK2B CCDC141 CCDC28B CCL20 CCN5 CCND2 CCNT1 CCR4 CD180 CD70 CD79A CD84 CDA CDCA7 CDH11 CDH2 CDH22 CDH4 CDH8 CDKL5 CDKN2A CDKN2B CDON CDYL2 CEL CEMIP CENPI CERK CETP CFAP46 CHD5 CHRNA1 CHST1 CKAP2L CLCF1 CLCNKA CLDN1 CLDN16 CNKSR1 CNKSR3 COL14A1 COL3A1 COL4A3 COL4A6 COL5A1 COL5A2 COL8A1 COLEC11 COLGALT2 CPA2 CPAMD8 CPNE7 CPXM2 CR1 CRACR2A CREG2 CRIP3 CROT CSAG3 CST5 CTHRC1 CYP27B1 CYP3A5 CYP4X1 CYRIA DAPK1 DDR2 DDX60L DEFB1 DENND2C DIAPH2 DIAPH3 DLGAP3 DLX2 DLX4 DNAAF1 DNAH5 DOCK4 DOCK5 DPYSL3 DPYSL5 DSE DUSP9 E2F7 EDIL3 EFS EGF EGFR EHF ELL2 EMX1 EN1 ENO3 ENPP5 ENTREP1 EPB41L3 EPDR1 EPHA3 EPSTI1 ERN1 ERVFRD-1 ESPL1 ESRRB EVC EVC2 F7 FABP3 FAM107A FAM114A1 FAM162A FAM171A2 FAM181B FAM20A FAM222A FAP FAT1 FAT3 FAXC FBN1 FBXO2 FBXO40 FCHO1 FER1L6 FERMT1 FHAD1 FHIT FLNA FLNC FMO4 FN1 FNDC1 FOLR3 FOXD1 FXYD2 FXYD6 FZD7 GABRB3 GALNT16 GALNT7 GALNTL6 GARIN5A GAS7 GCGR GDA GDAP1L1 GGT6 GHR GJB2 GLB1L3 GLIS3 GNMT GPAM GPER1 GPNMB GPR143 GPR176 GPR26 GPRIN1 GRHL1 GRHL3 GRIK5 GUCY1A2 HAPLN3 HAS2 HASPIN HCAR1 HCAR2 HCAR3 HELZ2 HESX1 HIPK3 HMGA2 HNF1A HNF4G HOGA1 HOXA1 HOXA11 HOXC10 HOXC6 HOXC8 HOXC9 HOXD3 HPCAL4 HPD HPN HRG HRH1 HSD11B1 HSD11B2 HSD17B14 HSPA2 HTR4 HYAL1 ICA1 ID4 IGF1 IGF2BP1 IGF2BP3 IL11 IL17RD IL7R ILDR1 INHBA INSM1 IPCEF1 IPMK IRF4 ITGA4 ITGB3 ITGB8 ITK IYD KCNJ11 KCNK13 KCNMB4 KCNN2 KDF1 KIF25 KIRREL1 KLK1 KLK15 KLK3 KLK4 KNG1 KNL1 KRT80 KSR2 LAMB3 LBH LCN10 LCN12 LDAF1 LDHD LGALS1 LGI1 LGI2 LGI3 LNPEP LOXL2 LOXL4 LPAR1 LPL LRP1 LRP4 LRRC19 LRRC3 LRRC31 LRRC39 LRRC4C LRRC8E LRRN4 LRRTM1 LSAMP LYPD6B MACC1 MACF1 MAMDC2 MAP3K20 MASP1 MAST4 MATN3 MDFIC MEDAG MEGF10 MEGF6 MFAP4 MGAM MGAT5 MISP MMD MMP11 MMP14 MMP16 MOCOS MTCL2 MTHFD1L MTLN MUC1 MUC15 MYO15A N4BP2 NALF2 NAV3 NLGN4Y NME5 NMNAT3 NMRK2 NR0B2 NRG2 NT5E NTN3 NUP62CL ODAD1 OLFML2B OPCML OPRK1 OSMR OSR2 P2RX7 PAK6 PAPSS2 PCDHA12 PCDHB11 PCDHB12 PCDHB13 PCDHB2 PCDHB3 PCDHB7 PCDHB8 PCDHB9 PCDHGB1 PCDHGB2 PCP2 PCSK1 PCSK1N PDX1 PEBP4 PFKFB1 PGAM2 PGAP1 PGPEP1L PHYHIPL PI3 PIK3CG PIP5K1B PITX1 PLA2G4F PLCD4 PLCE1 PLEKHD1 PLEKHG7 PLEKHS1 PLIN5 PLPPR4 PLXNC1 POU2AF1 PRAG1 PRAME PRB1 PRKG2 PROM1 PROM2 PROSER2 PRPH PRR11 PRR15L PRR5L PRRG2 PRRX1 PRSS35 PRTFDC1 PRUNE2 PSG5 PTCHD4 PTGS1 PTPRH PVALB PXDN PYDC1 RAB17 RAB25 RAB26 RAB38 RAB6B RAI2 RAP1GAP REL RGN RGPD5 RGS4 RGS7 RHOBTB1 RIF1 RIMS4 RNF182 RNF186 ROBO2 ROBO3 RPS6KA5 RSPH1 RTN4RL2 S100A3 SACS SAPCD1 SCARA3 SCG3 SCGB2A1 SCN1B SCN7A SCN8A SDC1 SEMA7A SERINC5 SERPINE2 SERPINI1 SERTM1 SEZ6L SEZ6L2 SFRP4 SH2D2A SH3GL2 SIGIRR SIX2 SLC12A1 SLC16A3 SLC16A8 SLC24A5 SLC2A4 SLC30A2 SLC35F4 SLC38A3 SLC39A2 SLC43A1 SLC47A2 SLC4A5 SLC4A7 SLC51A SLC5A12 SLC60A1 SLC6A2 SLC6A6 SLIT2 SLPI SNCG SPACA1 SPINK1 SPMIP6 SPON2 SPP1 SRRM4 STING1 STRN STYK1 SULF1 SULT1A1 SULT1A2 SYNE4 SYT13 SYTL5 TAGLN3 TAOK1 TBC1D16 TBC1D3G TBC1D8B TBX15 TCIRG1 TENM2 TFAP2B THBS1 TJP3 TLR8 TM6SF1 TMC4 TMEM141 TMEM163 TMEM25 TMEM98 TMPRSS11A TMSB15B TMTC1 TNNC2 TNNT1 TOR4A TPD52L1 TRAT1 TREM1 TRIM29 TRIM50 TRPM3 TSHZ2 TTC39A TTLL6 TTYH3 TUBB2B TXK UCHL1 UMOD USP2 VCAN VSNL1 VWA7 WNT9B XDH YBX2 ZBTB7C ZC3HAV1L ZDHHC20 ZFHX4 ZNF467 ZNF469 ZNF556 ZNF676 ZNF99 ZPLD1 ZSCAN1
